Gene lists read by software from the paper's tables and supplementary files (Rummagene). Names were converted to human gene symbols, whatever the organism studied; row order is not kept.

Genes (9): CCR4, CCR7, CD4, CD8A, CXCR3, CXCR5, FAS, IL7R, PECAM1
Column: fimmu-11-00782.nxml--Specificity
Caption: well as on frozen PBMCs. The antibodies used in this study are described in **Table 2**  List of antibodies used in cytometry experimentsCD4CD8CD25CD31CD45RACD95CD127CXCR3CCR4CXCR5CCR7CCr7Foxp3

Paper: PMC7218102
